Source: Rummagene, which extracts columns of genes from supplementary tables. Genes are given as human symbols even where the study used another organism, and not in the table's order.

Genes (7): JAK1, JAK2, JAK3, STAT1, STAT2, STAT3, STAT4
Column: jcm-11-02056.nxml--Gene
Caption: the control group (1.811 vs. 1.652, 0.486 vs. 0.283 and 1.910 vs. 1.543, respectively) (**Table 3**)  Detailed descriptive statistics for gene expression at the protein level (ng/mL) by study groupMJAK1Control groupOverallJAK2JAK3STAT1STAT2STAT3STAT4STAT5

Paper: PMC8999744
